Paper: PMC5033340
Gene lists read by software from the paper's tables and supplementary files (Rummagene). Names were converted to human gene symbols, whatever the organism studied; row order is not kept.

Column: ppat.1005889.s009.xlsx-Dataset_S1___Human_proteins-Unnamed_3
Caption: metric. A complete list of host proteins detected in this study is available in **S1 Data Set**  Human proteins detected by mass spectrometry (are under curve integration (Progenesis)).(XLSX)  Click here for additional data file
Genes (415): KLK6 ACTA1 TUBA4A KRT6B AHSG PGM2 PLEC YWHAZ PKP3 CTSD ALDH7A1 LRG1 WDR1 ALB GM2A ARHGDIA CAT ALDOA RAD23B S100A11 PLA2G4D CAPZB ALDH1A3 CEACAM7 CAPZA1 CD5L MSN TKT SERPINB2 HNRNPA2B1 KRT13 LMO7 VCL VAT1 GSTP1 PPL ORM1 GSTM5 RAN RETN LTA4H C1orf116 SERPINB10 EEF1G FGB RAB11A NUDT5 PRDX6 KRT4 CTSG SERPINA1 PLBD1 CFB SULT2B1 MTPN A2ML1 LYNX1 CTSV SERPINB5 ANXA7 ANXA2 ALDOC VDAC1 GRN P4HB KLK10 GGCT YWHAQ BPI KRT80 FCGBP CALR DDX3X RAB7A PDIA4 PSMB7 KRT14 HSP90AA1 CAPN1 EEF1A1 PSMA5 HSP90AB1 SOD2 CLCA4 CP PGAM1 IQGAP1 PGK1 POF1B GC EIF5A ACTN4 TPI1 A2M TF JCHAIN C4A NHERF1 APOH SPRR2D TRIM29 FGA PSMA3 RNASET2 DCD CLU EFHD2 LDHA CLIC3 LCN2 MUC5AC RPL12 ENO1 DSP C3 MMP8 PFN1 CD59 FOLR1 ENDOU ALDH3A1 SERPINB3 CALML5 GLTP GSTM3 S100A6 AZU1 CRNN FBLN1 CALML3 PRKCSH VTN NME2 MDH2 GAPDH BASP1 NPEPPS VCP CPM VIM ARF1 KPRP WFDC2 NCCRP1 HSPD1 RPN1 S100A16 MUC5B IVL EIF6 NAGK DSG3 GNAI2 TXN LYPD3 NPC2 CDA HBD RRBP1 UGP2 CMPK1 TALDO1 PEBP1 SPRR1A SPINK7 PA2G4 MYH9 ARF5 CD55 KRT24 HNRNPH1 SET HPX ALOX12 LMNA MDH1 LMNB1 PIP PPIA HRNR PRDX2 KRT18 PSME1 CANX ACP3 KRT76 LGALS3 C6orf132 S100A9 PSMA1 LRRFIP1 PSAP RAB14 HSPA5 YWHAG RPL4 GNB2 PCBP1 EEF2 SPRR3 CAP1 SOD1 HMOX1 CTSB PADI1 DYNC1I2 CFH MYL12A DBI MMP9 PARK7 CA1 PYGL EVPL AHNAK PRDX1 ANXA11 EPS8L1 CCT8 KRT19 ANXA1 PHGDH CDH1 CAPN2 CAMP CEACAM5 ALDH9A1 KRT9 PPIB SERPINB13 KRT78 KPNB1 ERO1A GSTO1 GLOD4 RPS2 RPS5 TGM1 PGLYRP1 H1-5 SERPING1 PI3 RAB6A AZGP1 IL36RN ANXA8 SERPINA5 DLST FDPS MARCKS TUBB4B S100A2 SPRR2A PRDX5 GSTM2 DSG1 UPP1 CYCS KRT16 GSS EZR LYZ FLNA PSMB6 H2BC5 RAB25 CLTC DMBT1 YWHAB CRYAB ECM1 CST4 H4C1 PRTN3 CSTB KLK7 ATP5F1B GSN CKAP4 SCEL TMPRSS11B TST DDOST ANXA3 PLS3 CAST ACTR2 PIGR ANXA4 MYL6 CFL1 KRT15 CAPG GLUL S100A7 SLC4A1 IGLL5 FGG SORD JUP NIBAN2 CCT3 RPLP2 KRT5 ERP44 LGALS3BP CALM1 UGDH GPI IDH1 ATP5F1A KRT1 RPL11 PSMB5 CD177 S100A8 TPM4 TPM3 RPTN PGD HBG2 LGALS7 CLIC1 DEFA3 TMPRSS11E HSPB8 PDIA6 ARPC2 RACK1 CLTB PDIA3 IL1RN H1-3 SLPI UBA1 SPINK5 KLK13 FASN SFN HSPB1 RNH1 CORO1A CSTA RNPEP NDRG1 HBB ME1 SH3BGRL PRDX4 EIF4A1 CRABP2 ARPC4 HSPA1A TP53I3 AMY2A MYH14 S100P HSPA9 S100A14 VSIG10L ARHGDIB TMPRSS11D MVP RAB10 MYH2 PDCD6IP SERPINB4 KRT6C COL1A2 PSMB9 SPRR2F KRT10 HSPA8 FN1 KRT17 RAB2A AKR1B10 HEBP2 ZNF185 KRT6A FLNB PPP2R1A LTF CRISP3 LYPLA1 TYMP TGM3 MPO KLK11 CTNNA1 ACTB KRT2 HBA1 HNRNPCL1 PKP1 CASP14 PRSS27 UBA52 LCP1 YWHAE ERP29 S100A10 IL36A TBCA F11R A1BG RPSA PKM SERPINB1 ELANE HP FABP5 HSP90B1 SERPINB12 GOT1
